Source: Rummagene, which extracts columns of genes from supplementary tables. Genes are given as human symbols even where the study used another organism, and not in the table's order.

Genes (10): SMYD2 CDNF CCL19 PAOX UHMK1 NPY2R FKBP10 TP53 UPF3B CHEK2
Column: oncotarget-08-16712.nxml--Gene_Symbol
Caption: stress, survival and ultimately preservation of proliferative potential in the subset of viable cells [**1**]  List of top candidates identified in the shRNA screen for leukemia cells survival and regeneration following genotoxic stressCHEK2NPY2RCCL19SMYD2UPF3BCSPG4P5FKBP10UHMK1CDNFPAOXTP53

Paper: PMC5369996
